Paper: PMC5892037
Source: Rummagene, which extracts columns of genes from supplementary tables. Genes are given as human symbols even where the study used another organism, and not in the table's order.

Column: 12263_2018_600_MOESM1_ESM.docx-0-Unnamed_0
Caption: literature summarizing loci associated with different lipid traits [36]. Out of the 285 genes, **1**  Selection of genes related to triglyceride- and cholesterol metabolism (285 genes). Genes expressed in peripheral blood mononuclear cells are in bold (161 genes). (DOCX 31 kb)
Genes (280): AACS, ABCA1, ABCA12, ABCA2, ABCA5, ABCA7, ABCA8, ABCB11, ABCB4, ABCG1, ABCG4, ABCG5, ABCG8, ABHD5, ABO, ACAD11, ACADL, ACADVL, ACOX1, ACSM1, ACSM2A, ACSM3, ADH5, ADIPOQ, AGT, AGTR1, AKR1C1, AKR1C4, AMPD3, ANGPTL1, ANGPTL3, ANGPTL4, ANGPTL8, ANKRA2, APOA1, APOA2, APOA4, APOA5, APOB, APOBR, APOC1, APOC2, APOC3, APOC4, APOE, APOF, APOH, APOL1, APOM, APOO, ARL15, ARV1, ASAP3, ATG7, BRAP, BRCA2, C1QTNF3, C3, CAPN3, CAV1, CAV3, CD24, CD36, CDH13, CETP, CIDEA, CILP2, CITED2, CLU, CMIP, CMTM5, CNEP1R1, COBLL1, COLEC12, CPS1, CRP, CSNK1G3, CTDNEP1, CTF1, CYP26A1, CYP7A1, DAGLB, DGAT2, DHCR7, DISP3, DLG4, DNAH11, EGF, EHBP1, EHD1, EPHX2, ERGIC3, ERLIN1, ERLIN2, EVI5, FABP3, FABP4, FADS1, FADS2, FADS3, FAM117B, FAM13A, FBXW7, FGF1, FGFR4, FITM1, FITM2, FN1, FRK, FRMD5, FTO, G6PC1, GALNT2, GCKR, GIP, GPAM, GPIHBP1, GPLD1, GSK3B, HAS1, HBS1L, HDLBP, HMGCR, HMGCS1, HNF1A, HNF4A, HPR, IKZF1, ILRUN, INHBA, INSIG2, INSR, IRF2BP2, IRS1, JMJD1C, KAT5, KCNK17, KLHL8, LACTB, LAMTOR1, LCAT, LDLR, LDLRAP1, LEP, LILRA3, LIPC, LIPG, LMF1, LPA, LPL, LRP1, LRP4, LRP5, LRP6, LRP8, LRPAP1, LSR, MAFB, MALL, MALRD1, MAMSTR, MAP3K1, MC4R, MED13, MET, MIA2, MLC1, MLXIPL, MPO, MPP3, MSL2, MSR1, MTARC1, MTMR3, MVK, MYLIP, NAT2, NFKB1, NFKBIA, NPC1, NPC1L1, NPC2, NR1D1, NR1H2, NR1H3, NR1H4, NR5A2, NUS1, NYNRIN, OR4C46, OSBPL11, OSBPL7, OSBPL8, PABPC4, PCSK9, PCYOX1, PDE3A, PEPD, PGS1, PHLDB1, PINX1, PLA2G10, PLA2G2A, PLA2G6, PLA2G7, PLEC, PLIN5, PLSCR3, PLTP, PNLIP, PNPLA2, PON1, POR, PPARA, PPARG, PPP1R3B, PRKAA1, PTCH1, PXN, RAB3GAP1, RAF1, RBM5, RGN, RORA, RSPO3, SAA1, SAA2, SAA4, SBNO1, SCAP, SCARB1, SCARF1, SCP2, SEC14L2, SEC24A, SELENOS, SERPINA12, SESN2, SHH, SIK1, SIRT1, SLC39A8, SMIM20, SMO, SNX13, SNX5, SOAT1, SOAT2, SOD1, SORL1, SORT1, SOX17, SPTLC3, SPTY2D1, SREBF1, SREBF2, ST3GAL4, STAB1, STAB2, STARD3, THBS1, THRSP, TIMD4, TMEM176A, TMEM97, TOM1, TOP1, TRIB1, TRPS1, TSPO, TTC39B, TYW1B, UBASH3B, UBE2L3, UGT1A1, VEGFA, VLDLR, XBP1, ZNF648, ZNF664

Column: 12263_2018_Article_600.nxml--Gene
Caption: expressed genes were associated with BMI or serum lipids, correlation analyses were performed (Table **6**)  Correlations between subject characteristics and differentially expressed genes associated with plasma n-6 level and/or SFA to PUFA ratio (n 54)DAGLBERLIN2FAM117BGSK3BKAT5KLHL8LACTBLRP5SCARB1SELSSNX13
Genes (17): ABCA2, APOBR, ARV1, CNEP1R1, CPS1, GSK3B, INSIG2, KLHL8, NFKB1, PNPLA2, POR, RBM5, SCARB1, SEC24A, SNX13, TOM1, UBE2L3

Column: 12263_2018_Article_600.nxml--Unnamed_0
Genes (11): DAGLB, ERLIN2, FAM117B, GSK3B, KAT5, KLHL8, LACTB, LRP5, SCARB1, SELENOS, SNX13
